Source: Rummagene, which extracts columns of genes from supplementary tables. Genes are given as human symbols even where the study used another organism, and not in the table's order.

Genes (10): IL6 CXCL3 IFI44L GADD45A MX1 IRF7 GAPDH TNFAIP3 TNF IRF9
Column: 41418_2024_Article_1320.nxml--Targets

Genes (10): BCL2A1 EGR1 BEST3 EDN1 CXCL3 CCL20 DUSP1 CXCL1 FOS DDIT3
Column: 41418_2024_1320_MOESM2_ESM.pdf-10-BATF2

Paper: PMC11239672
